Paper: PMC9758274
Source: Rummagene, which extracts columns of genes from supplementary tables. Genes are given as human symbols even where the study used another organism, and not in the table's order.

Column: v1.xml-Table_1-Gene_Symbol
Genes (7): ADAMTS17, COL12A1, COL1A1, COL5A1, GAPDH, MKX, SCX
